Paper: PMC3639830
Gene lists read by software from the paper's tables and supplementary files (Rummagene). Names were converted to human gene symbols, whatever the organism studied; row order is not kept.

Column: 1471-213X-13-11.pdf-4-Name; 1471-213X-13-11.nxml--Name
Caption: selected genes that are known to be involved in SHH signaling pathway, including SHH, PTC**1**  Microarray expression profiling of SHH signaling in human tooth germ at the cap stageSHHPTCH1PTCH2SMOGLI1GLI2GLI3GAS1HHIPSUFUSTK36
Genes (11): STK36 GLI1 GAS1 PTCH1 HHIP PTCH2 GLI3 GLI2 SMO SUFU SHH
